Paper: PMC9121581
Gene lists read by software from the paper's tables and supplementary files (Rummagene). Names were converted to human gene symbols, whatever the organism studied; row order is not kept.

Column: 12906_2022_Article_3593.nxml--Target
Caption: imported to cytoscape for further analysis. The network was composed of 89 nodes and 61**2**  The major parameter of top 12 targets in PPI network of Eriocauli Flos and DRTP53MAPK14CCND1MAPK1AKT1EGFREGFFOSMYCVEGFATNFJUN
Genes (12): VEGFA, EGFR, CCND1, MAPK1, TNF, JUN, MAPK14, MYC, TP53, FOS, EGF, AKT1
